Paper: PMC11405178
Gene lists read by software from the paper's tables and supplementary files (Rummagene). Names were converted to human gene symbols, whatever the organism studied; row order is not kept.

Column: mmc1.pdf-5-Pancrea_c_differen_a_onProcess_Gene; mmc2.pdf-17-Pancrea_c_differen_a_onProcess_Gene
Genes (11): CHGA PDX1 MAFA SST ARX GCG NKX6-1 GAPDH INS FOXA2 UCN3
